Source: Rummagene, which extracts columns of genes from supplementary tables. Genes are given as human symbols even where the study used another organism, and not in the table's order.

Genes (15): ADNP, ANK2, CHD8, CUL3, FMR1, MECP2, PTEN, RELN, SCN1A, SCN2A, SHANK3, SYNGAP1, TBR1, TRIP12, UBE3A
Column: ijms-24-01819.nxml--Category
Caption: with other techniques to probe the neural basis of complex behaviors associated with ASD (**Table 1**)  Mouse models of ASDGenetic animal modelsNLGNsSHANK3TSC1/2FMR1MECP2CHD8SCN1ASYNGAP1ADNPANK2CUL3PTENTBR1SCN2ATRIP12RELNUBE3ACntnap2Grin2bCopy number variation15q13.316p11.222q11.2Idiopathic animal modelsBALB/cByJEnvironmental models

Paper: PMC9915249
